Paper: PMC3851433
Source: Rummagene, which extracts columns of genes from supplementary tables. Genes are given as human symbols even where the study used another organism, and not in the table's order.

Column: 1471-2164-14-673-S3.xls-Hybrid_relative_to_domestic_str-Unnamed_6
Caption: Of the 4**3**  Additional file 3Significant mRNA entity list (including replicate mRNAs) of wild-domesticated relative to domesticated rainbow trout (P-value of ≤ 0.05 and fold change of ≥ 2)  Click here for file
Genes (32): RAD1, DHRS13, LPL, WDR12, SLC16A7, CLDN15, PLK1, PRC1, TYMP, CDA, TXNDC12, EBP, TXNIP, ZP4, UGT2B15, AGXT, CYP24A1, PRDX5, KCNJ10, MED13, DBI, GALNT8, RAB32, PFN2, SLC25A3, UGT2A1, GSTO1, PTGDS, MATR3, PXMP2, FAH, AQP8

Column: 1471-2164-14-673-S1.xls-Sheet1-Unnamed_6
Caption: Hochberg (FDR) multiple corrections. Significance was determined using P values ≤ 0.05 or ≤ 0.0**1**  Additional file 1Significant mRNA entity list (including replicate mRNAs) of domesticated relative to age-matched wild-type rainbow trout (P-value of ≤ 0.05 and fold change of ≥ 2)  Click here for file
Genes (90): AQP8, UGT2A1, EPHX2, MDH2, UGT2B15, PLG, ZP4, GALNT8, RAB18, TXNIP, SENP2, SLC25A3, CPOX, SEPHS2, LGALS9, RAB32, LECT2, RTN3, CFD, MT-ND4, ATP5PF, G3BP2, CNPY2, AKR1A1, SLC37A4, LGALS2, KCNJ10, PKN1, DBI, ENDOD1, ACSS2, PXMP2, DHRS13, BLVRB, MT-ND2, PRDX6, TYMP, ECI2, PRDX5, TXNDC12, CALU, RPL26, MGST3, SLC28A3, CLGN, MPC2, SLC6A6, PTGDS, TTPA, FGB, PDLIM4, PLK1, CHMP2B, AGXT, BTN1A1, CYP24A1, DERL1, SAT1, MATR3, NDUFB7, TPRX1, ATP7A, SLC13A3, MEF2D, RPS5, PFN2, GLUL, CCL16, LPL, ANXA11, FBXW4, CLDN15, JUP, DYNC1LI2, RAD1, STEAP4, CCT7, TRIM16, SLC16A7, FAH, MED13, ATF7, GCAT, CDH1, WDR12, F9, CLEC4M, GATD3, XDH, GSTO1
